Paper: PMC11201462
Gene lists read by software from the paper's tables and supplementary files (Rummagene). Names were converted to human gene symbols, whatever the organism studied; row order is not kept.

Column: biomimetics-09-00351.nxml-Table_3-Unnamed_0; biomimetics-09-00351.nxml-Table_4-Unnamed_0
Genes (8): ATP5PF, F10, F2, F3, F5, F7, F8, F9
